Paper: PMC10879212
Source: Rummagene, which extracts columns of genes from supplementary tables. Genes are given as human symbols even where the study used another organism, and not in the table's order.

Column: 41598_2024_52784_MOESM2_ESM.docx-1-Unnamed_0
Genes (15): PCDH15, GJB3, TECTA, OTOF, TJP2, MYO3A, DSCAML1, SLC12A2, MYO7A, GJB6, COL11A1, COL4A4, WFS1, WHRN, KCNQ4
